Gene lists read by software from the paper's tables and supplementary files (Rummagene). Names were converted to human gene symbols, whatever the organism studied; row order is not kept.

Genes (10): TOP2A ASPM BUB1B CCNB1 AURKA NCAPG CDK1 ZWINT RACGAP1 CDC6
Column: medi-102-e35604.nxml--Gene
Caption: to find the relevant miRNA to improve the understanding of gene expression regulation (Table **1**)  A summary of miRNAs that regulate hub genesTOP2ACDK1RACGAP1CDC6AURKANCAPGCCNB1ASPMZWINTBUB1B

Paper: PMC10589547
